Paper: PMC7593873
Gene lists read by software from the paper's tables and supplementary files (Rummagene). Names were converted to human gene symbols, whatever the organism studied; row order is not kept.

Column: v1.xml-Table_1-Genetic_nomenclature
Genes (10): RBP3, RLBP1, CRABP2, RBP1, RBP4, CRABP1, RBP5, RBP2, FABP5, RBP7
